Source: Rummagene, which extracts columns of genes from supplementary tables. Genes are given as human symbols even where the study used another organism, and not in the table's order.

Genes (321): CCNK, RTRAF, WDR33, GAR1, RBMX, SARS1, LSM4, PSMD4, TFIP11, WDR12, SKIC8, TUBB, ZC3H13, DARS1, EIF3B, GLYR1, INCENP, RPS4X, EIF4A3, RPL37A, HNRNPM, RPL32, RPL7, ALYREF, ZFR, AP2S1, EIF2S2, TUBGCP2, PSMD1, HEATR1, CCT3, NUP205, HNRNPC, SRFBP1, CCT4, DNTTIP2, COPA, RPL4, ANAPC5, THOP1, NUP133, RPS6, PSMA3, LUC7L3, RPL35, GEMIN2, NPTN, PSMB5, LARS2, DDX21, SF3B5, CCT7, COPZ1, PSMA4, BOP1, PPIE, RNF139, RPS20, PCBP2, PRPF31, PSMD12, ZNF160, SNRNP200, ARL5B, RPL13, MED14, MTFMT, RBM22, GFUS, PSMB3, RPL7A, TDRD3, CPSF2, MAPKAP1, EIF2B4, ACTL6A, EIF3A, POLR1B, HSPE1, RPS15, TCERG1, RTF1, SRSF1, IQGAP1, PPP5C, BIRC6, INTS9, LIAS, NAA38, NAPA, QARS1, HSPA9, SNRNP27, RPL34, PSMC1, DNAJC1, PPP2R2D, SRRT, COPB2, IMP4, RPS3A, CDC40, RPS7, PARN, EIF3D, XIAP, SNRPD2, RRM2B, PSMC2, CDC5L, EIF3I, RPL26, DDX51, RPL38, RPS8, RPL18A, RPL30, ATXN7, HNRNPK, EIF6, PSMC3, EIF3F, RILPL2, SNRPB, DDX18, DDX49, SF3B3, RPS25, PRPF19, POLR2D, RPL18, UBL4A, RPL19, RPP38, RPLP2, PRPF38A, MAPK6, COPB1, PSMB6, DYNC1I2, DKC1, RPA2, TOMM40, TSEN2, HAUS7, RPL37, RBM25, MTX1, ERH, DYNC2I1, CILK1, PHB2, PAFAH1B1, CDK17, SRCAP, CSE1L, RPS12, ATP6V0D1, GABPA, DDB1, MTREX, PREB, HAUS1, RPS15A, TBC1D25, RPS26, PHYH, RPL36, GAPDH, PSMA1, EIF5B, POLR2F, FLAD1, EIF3C, SRBD1, DDX54, EIF3G, RBM17, TIMM10, MED30, KICS2, C11orf24, LZIC, SF3A2, PABPN1, SMC3, POLR2I, RPL11, RPL14, SUPV3L1, PRKDC, HNRNPL, COPS8, RPL27, PAPOLA, ZNF207, PFN1, GNL3, PSMC4, ARCN1, ERAP1, XAB2, TUBA1B, JMJD1C, MMAB, PRKAB2, RPL31, NAPG, FDPS, GTF3C4, RPL35A, RPL12, EEF2, SDAD1, CHMP2A, NUP54, PRPF18, DDX46, EIF3H, SLC25A43, PLAGL2, LSM6, DYNC1H1, NEDD8, PRKAA1, NUDT21, SF3A1, SNRPD1, ETF1, CCNG1, RPS14, NCBP1, RPP40, VTA1, RPS19, EIF2B2, KARS1, SUPT6H, KPNB1, COPS6, ZC3H18, YY1, PSMD2, RUVBL1, RPL6, RPS11, RUVBL2, CTDNEP1, EXOSC10, RPL24, IFT25, U2AF2, UBB, PHF5A, NXF1, FTSJ3, COPS4, RPS17, HNRNPU, RPA1, COPE, RPL23A, CAP1, ACTR6, RBM14, NUTF2, RPN2, BRIX1, RPS24, PSMA2, HPS5, PDE8A, NAA10, ANAPC4, RPS13, MRPS31, RPS9, EIF4E, SF3B4, SEM1, DLG5, EIF2B3, PSMD7, IARS2, CCT8, RPS3, MSANTD3, RPLP0, ZBTB48, PRPF3, SON, SUPT5H, RPL13A, UBA1, RPL3, SF3B2, OPA1, RPS18, PFDN2, TRIR, RRM1, BPNT2, ISCU, SNRPC, RPSA, SNW1, PHB1, CCT6A, VCP, USP39, COX10, RAN, CPSF3, RPL10A, RPS5, PSMD13, RPS27A, SSR1, POP5, PDHA1, PSMB2
Column: 12864_2021_8129_MOESM1_ESM.xlsx-curated_Hart2014-ensemble_id

Genes (894): ZNF804B, OR2T27, OC90, MAGEB3, OR5P2, C1orf146, TKTL2, C17orf78, FOXB1, MRGPRX2, KCNB2, CYP4A22, GML, CDX4, IZUMO2, GJA8, NOTO, TBL1Y, CSN2, OR8B8, ATP4B, PASD1, DEFB107A, TBC1D21, ZNF648, NEUROG1, HRH3, ACTL7A, MMP20, CCL1, TMPRSS12, ATP6V1G3, KRT74, GABRA1, KLK9, GAGE2C, KRTAP10-5, OR1E1, KRTAP10-1, RTL4, TAAR5, KRTAP10-2, MT1B, ADGRD2, RP1L1, SERPINA7, RS1, ADAM18, GFRAL, CNGB3, PLA2G4E, CNBD1, EGR4, OR6A2, GPX6, CRNN, PAX4, CYP11B1, DRGX, PAX1, H2BW1, TBPL2, PRAMEF4, ZNF679, IL36B, OR10J1, KCNA10, VRTN, MAGEA11, VPREB1, OR6V1, BPIFC, GLRA1, NLRP8, FOXB2, KRT75, TNR, RP1, FUT9, CD200R1L, ALX3, OR10A2, KRT85, DYNAP, HTR6, IL22, OR10H3, UBQLN3, RND2, MYBPC3, DAZ2, LGALS14, KRTAP9-4, XAGE5, GBP7, ANKRD60, GPR50, DPRX, FEZF1, HDGFL1, GLRA2, PRAMEF19, POM121L12, MMP27, UROC1, TMPRSS11F, KRTAP9-3, ENTHD1, SLC25A31, OR5AU1, WFDC9, SLC34A1, PRAMEF7, TRIM49, IL3, HRG, INSM2, DAZ4, OR13C3, GALR3, RBMY1B, CCT8L2, SLC2A2, DGKK, TEX28, WFDC11, TRIM48, CSN3, TAAR8, KRT9, ANTXRL, GARIN4, OR10A4, PAGE3, TSGA13, GPR32, MRGPRX4, CSHL1, PDX1, ART1, DMP1, SPRR4, KASH5, TSPO2, CTRB1, GRM6, PCARE, SLC25A2, GUCY2F, GCM2, SPPL2C, CETN1, MAGEB10, POU5F2, OR51T1, KRTAP10-11, LYZL1, XKR7, MSGN1, SIGLECL1, KCNK16, CEACAM7, PKD1L3, TSSK2, APOBEC1, OR2J2, ZG16, PRAMEF2, TAS2R39, GLT6D1, GPR26, OR1G1, SLC6A5, H2AC1, EVX1, CABP2, DMRT1, PRLHR, BEND2, KRTAP4-7, SP8, NLRP5, UTS2R, SLITRK1, SLC17A6, MBD3L2, OR52B6, NPSR1, RNASE12, OR52K2, DAZ1, CPXCR1, IFNA21, CYP2C19, OR1B1, FIGLA, OR3A2, OPALIN, HAO1, LIN28A, TRIM60, FOXD4L4, CBLL2, IFIT1B, TMPRSS11A, TMEM225, GSTA5, PRSS38, C20orf173, VN1R2, ELOA2, IL17F, OR10Z1, TBR1, OR2D2, CYP7A1, C8B, USP26, LCN9, OR8U3, OTOP1, ADGRG7, IL26, TSPY1, ABCG8, OR2C3, OR56A4, SPATA16, AWAT1, OR2T4, OR52R1, DEFB118, SPATA31A7, DSG4, KRTAP23-1, ASIC5, NANOGNB, OR5V1, SERPINA12, PNLIPRP2, OR2AT4, GARIN3, KRT40, TRIM67, POU3F4, MEP1A, CST9L, RPTN, OR5I1, BPIFA1, IL31, DAZ3, CYP4F8, OR5M10, TAS2R42, C10orf53, NEUROD2, SCGB1D1, NOBOX, OR6S1, MEPE, VN1R5, FAM47C, LCT, INSL5, TAS2R7, GOLGA6L2, GH2, OR52E8, GK2, LGALS13, CNGA2, KCNK10, SAMD7, SAGE1, GPRC6A, TSHB, TEX44, PBOV1, KRTAP11-1, PRG3, LIM2, PGK2, SPATA32, OR2T12, KRTAP4-2, KIF2B, F9, HTN3, SLC39A12, SLC22A13, RXFP2, OR5W2, F13B, FNDC9, KRTAP15-1, USP17L2, IFNA4, NKX2-2, NCR2, GPX5, TAAR6, RNASE10, KIR2DL1, IFNW1, OR2T10, GPR148, CCDC172, OR2C1, FFAR1, CELA3A, CACNG3, OPN1LW, NR2E1, SLC6A18, DCAF4L2, CST8, MC5R, MAS1, OR7C2, COL20A1, GHRH, DDI1, OR52L1, CELA2A, CDCP2, OR12D3, ZSWIM2, MRGPRX1, TEX101, NYX, TREML4, MRGPRD, CNTNAP5, PRAMEF1, INSL6, KRTAP10-12, MMD2, RBMY1D, TRIM42, CLRN1, SLC22A8, TCHHL1, SLC22A6, LYZL6, IFNK, OR2T5, TAS2R50, CT45A2, OTOP3, B3GNT6, NEUROD6, KRTAP4-11, GPR31, OR2W1, OR1L6, OR1A2, TRPM1, AIPL1, KRT73, DMRTB1, PRB4, PNPLA5, OR2F1, ZIC3, OR12D2, OR51V1, DAZL, VSX2, IFNL2, OR13D1, DEFB103B, TSBP1, CLCA1, TAS2R40, TGIF2LY, LHX3, OR5C1, MBL2, IRGC, RBMY1E, XAGE2, CHAT, SLCO1B1, KRTAP9-2, MEP1B, PRDM9, KCNV1, ADAM2, CSTL1, H2BC1, TRIM51, PANX3, MMP26, SPATA31D1, PRDM7, IFNA8, KRTAP5-2, GPR119, KRT2, GHSR, OR1N2, TPH2, RHO, NPFFR1, FLG2, NMS, WFDC10A, PNLIPRP1, OR56A1, OTP, SI, AWAT2, FOXR1, HHLA1, KRTAP13-1, OR8A1, KRTAP19-3, CDY2A, HOXD12, TFAP2D, GPR151, TRIM40, LBX1, FGF4, FSCB, UMOD, OR52A1, GARIN6, CFHR2, IL38, RNASE9, C20orf203, CELA3B, CT45A5, TYR, OR2L3, OR10S1, PGLYRP2, IL36A, SAXO5, ADH7, KRTAP10-7, SLC22A25, IL12B, GJA10, VHLL, SERPINB12, CDY1, VCX3A, USP29, SLC6A7, SERPINA9, OR51D1, TBXT, SPACA5, SSTR4, FRG2, TSPYL6, C16orf78, KRT82, OR5T1, ESX1, RNASE13, GSC2, CLDN17, KCNK18, MYF5, BPIFB6, FOXN1, OR3A1, OR11A1, OR52B2, MS4A10, GRK1, HOXB1, GALNTL5, RBMY1A1, BMP15, TEX13A, FAM47B, TAAR9, MUC7, KRT28, OR8U1, LHX5, OR1D2, MUC17, FGF6, RETNLB, KRT84, KRTAP4-12, RBPJL, BSND, MC2R, RBP3, PLA2G2F, IFNA2, OTUD6A, REG3A, TRPV5, SPEM1, ZNRF4, SLC18A3, TSSK1B, OR8G5, NEUROD4, GFRA4, OR5T3, FEZF2, GOT1L1, MTNR1B, PRSS41, TAS2R8, MAGEB4, OR7G2, RPE65, TMPRSS11B, MAGEB1, HTR1A, REDIC1, SLC17A2, SSX5, ACTL9, OR2T33, MAS1L, KRTAP4-4, PRB1, OR1S2, CACNG5, GABRA6, BMP10, TRHR, OOSP2, FGF3, SIX6, OR4D11, OR52I2, BANF2, TMPRSS15, NLRP4, TMEM174, RBM46, DEFB126, KRT37, CRYGB, CATSPER4, RNF17, FAM47A, OR1E2, GPR52, PNLIP, OR52M1, NPVF, MAGEB18, PDILT, BPIFB3, TAAR2, NDST4, TMIGD1, TSPAN16, MS4A13, DUSP21, CT47A11, OTOR, SPATA21, RXFP3, KRT77, CYP26C1, OR1S1, HTR3E, ZP4, GDF2, SOX14, OR2D3, CSH1, CLEC3A, OR1A1, OR4C11, IFNA5, NEBL, CABS1, KRTAP10-8, SLC2A7, TPD52L3, DSPP, CDY1B, TPRX1, PDCL2, TAS2R43, SLC32A1, SEC14L3, GUCA2A, DEFB106A, PRR27, GRM4, MFRP, CST11, RESP18, SLC22A24, RFX6, KRT76, SPACA7, DEFA6, CLEC2A, POTEH, OR4K17, IL36RN, FMR1NB, SHCBP1L, TRPC5, CNPY1, LRIT2, HCRTR2, AQP12A, LUZP4, KRTAP13-2, PRDM13, OR52A5, NLRP9, OPN5, MAGEC3, CTCFL, KRTAP1-1, OR4D1, NANOS2, SLC13A1, TRIML1, S100G, OR5T2, GPR152, INSRR, HMX1, RAX2, AMELX, KRTAP26-1, BPY2, OR7A17, ARGFX, GSX1, DTX2, AFM, ISX, PLA2G2E, TMEM132D, KRTAP13-4, OR4D9, PPP3R2, POTEA, AICDA, KRTAP13-3, LIPM, TAS2R1, ZP2, OR52W1, STATH, RTP1, MBD3L1, LALBA, GPR78, SOX1, TAS2R16, OR14A16, RFPL3, SLC22A9, GKN2, PDE6H, RBMY1J, SHOX, KRT26, IL13, KIR3DL3, ZIM3, SLC7A13, MC3R, CFHR5, OR51B6, MORC1, RNASE8, DGAT2L6, IL21, MOGAT3, RAX, CABP5, SSX3, IFNA6, KRT35, ACTL7B, CST9, POTEG, IL9, DDX4, OR10H2, CST4, KRTAP10-6, OR10A5, SOHLH1, TPTE, IL25, ALPG, H1-8, TEX55, ASB17, KRTAP3-2, MAGEA10, H2BW2, BRDT, S100A7A, CER1, CACNG2, SCN10A, DRD3, HTR5A, ACCSL, TAS2R41, KRTAP17-1, IFNA16, IFNA14, SLC36A3, SPACA1, IFNL3, IFNA10, SEMG2, ITIH6, CRX, KRTAP10-10, ZCCHC13, APOF, TEDDM1, OR2H1, GPR139, TGM6, KRTAP10-4, OR10H1, COX7B2, GPR45, PSKH2, ACTRT1, ALPI, OTX2, PIWIL3, DEFA5, SPO11, CCDC83, KRT71, TRIM43, C8A, H4C7, IL17A, FNDC7, PGLYRP3, VAX1, PRDM14, KCNG4, GSX2, OR4C3, FOXE3, DUX4, SUN5, FABP2, PDYN, KRT38, AQP8, TAS2R46, HTR3D, MUCL3, OR2G2, PRSS37, KRTAP10-9, POU4F3, PRY2, RFPL4B, TRPC7, DMRTC2, HSFY2, CHRNB3, PROP1, LHFPL5, TBX10, BPIFA3, DUXA, OLIG3, RDH8, HTR3C, RBMXL2, KLK12, FOXD4L3, TFDP3, CCKAR, G6PC1, SPINK14, LYZL2, OR51F2, PIWIL1, OR2T2, MMP21, KRT25, IFNA17, BHLHE23, GRM5, KRT86, PRSS58, CYLC2, ADAM20, VN1R4, TAS2R9, TGIF2LX, DCAF8L1, KRT36, APOA4, ADAD1, ATOH1, CHRNA6, TMEM207, OR4D10, FUT5, RNASE11, OR2G3, ADAM30, IFNL1, CXorf66, SSX7, OR10R2, PRSS33, OR6K6, ANKRD30A, SULT6B1, ASZ1, INS, DEFB123, RTP2, PRLH, TAS1R2, RNF113B, TXNDC8, DEFB129, SDR9C7, OR56B1, C10orf120, GALR1, LRIT1, CDY2B, OR5M1, KHDC3L, OR5P3, NOX3, IFNA7, SCRT2, HTR2C, FRMD7, KRT33A, PTF1A, DEFB127, IQCF1, RD3, OR2AK2, CST5, OR2T1, CYP11B2, IFNB1, EFCAB3, POU4F2, KRT78, DCANP1, SLC10A2, CYP2A13, GCG, GAGE1, BARHL1, SCP2D1, SLC22A12, IAPP, DEFB104A, RHOXF2, STPG4, TAS2R13, OR3A3, OR10X1, TAAR1, TAS2R60, POTED, ZAN, RBMY1F, HSFY1, CLEC6A, LRRC10, GPR101, SLCO6A1, PRSS55, NPHS2, OR7D4, SLITRK2, MS4A5, OR9Q2
Column: 12864_2021_8129_MOESM1_ESM.xlsx-curated_BAGEL_nonEssential-Gene

Genes (880): BANF2, SLC13A1, CSN3, OR1D2, RNASE9, RBMY1B, SLC22A25, GPR119, FMR1NB, OR5P3, CDY1, NPHS2, CDY2B, PRLHR, OR1E2, GALNTL5, NPSR1, TSBP1, KRTAP9-4, MMP27, CABP2, HRH3, POU4F2, INSL5, OR2D2, BRDT, POTEG, UROC1, HTR5A, OTOP3, KRT84, SERPINB12, TRPC5, OTOP1, BPIFC, KRT77, KRTAP13-4, DEFA6, TEDDM1, PTF1A, SLC25A31, KRT73, CNGA2, KRTAP10-5, WFDC10A, OR5T3, DAZ4, VSX2, CHRNA6, MAGEB10, KCNK16, GFRAL, KRTAP10-2, OR2L3, FSCB, NLRP9, ASB17, DEFB104A, IL21, PIWIL3, CELA3B, DEFB129, TEX101, FAM47C, GJA8, GCG, SHOX, PIWIL1, KRTAP1-1, TMIGD1, AQP12A, TSPY1, OR4D9, SLC10A2, SPACA1, TAS1R2, RBPJL, DEFB118, PLA2G2F, RFPL3, B3GNT6, RNF113B, RAX2, SLC22A8, OR52A1, SLC36A3, APOF, CYLC2, KRT85, H2BW2, OR56B1, SEC14L3, KRTAP5-2, OR2G3, OR8U3, IL36B, DCAF4L2, ZCCHC13, ANTXRL, XAGE2, KRT33A, MRGPRD, SOX1, DMRTB1, SLC2A7, DRD3, AWAT2, DAZ3, CRX, CFHR2, OR56A4, HTR1A, TXNDC8, PRSS38, ENTHD1, LIM2, FEZF1, BPIFA1, TAS2R43, GPR101, MBL2, IL9, CABS1, OR13C3, C1orf146, BPIFB3, KRTAP10-12, OR52E8, CD200R1L, FOXD4L3, PGLYRP2, PRB1, OR51T1, AIPL1, RTL4, PRB4, PGLYRP3, GHRH, SPEM1, TEX44, TRIM48, CABP5, MAGEB18, NEUROG1, RNASE13, LCT, TEX28, DGKK, OR5W2, SLC22A13, MORC1, IFNA2, POTEH, CCT8L2, FAM47A, TRIM60, TAS2R50, RETNLB, IFNW1, PRDM13, NOX3, MBD3L2, RTP2, TMEM207, RNF17, TAS2R40, SHCBP1L, OR7D4, KRTAP17-1, OR2T4, GAGE2C, IFNA16, LCN9, OR5AU1, AQP8, OR14A16, OR4D10, KRTAP11-1, OR13D1, OR5M1, H2AC1, SLC34A1, OR1S1, HOXB1, GARIN4, CRNN, SAGE1, PRSS33, TRIM42, TREML4, PDILT, CCDC172, OR6A2, PPP3R2, PNPLA5, POU3F4, C10orf120, CLRN1, KRT37, TFDP3, SLC17A2, IL17A, OR8A1, ATP6V1G3, ADAM20, MMP21, OR1L6, OR51V1, CPXCR1, EFCAB3, NLRP5, KRT28, ACTL9, PRDM9, LYZL2, GABRA1, OR52B6, INS, ZAN, COX7B2, ISX, KRTAP4-11, KRT40, ZP2, RNASE10, IL3, S100G, PKD1L3, MFRP, TPRX1, TAAR8, SPACA7, SCGB1D1, C8A, SEPTIN14, DAZ1, LRIT1, OR52B2, ACTRT1, CXorf66, KIR3DL3, MSGN1, KRTAP10-1, RHO, PANX3, OR5T2, OR1S2, SCN10A, SDR9C7, VHLL, TSPO2, OC90, OR12D2, C16orf78, AFM, PNLIPRP2, SSX5, ACTL7B, NR2E1, GDF2, OR2T12, PBOV1, OR2G2, AWAT1, IFNA17, FGF3, OR4D11, MS4A10, CDY1B, CYP2C19, CLEC3A, SSX7, OR2AK2, OR1N2, MS4A13, MBD3L1, CELA3A, H4C7, DEFB123, OR7C2, IFNA8, PAGE3, OTUD6A, IL12B, KRTAP10-9, CACNG3, TBL1Y, BPIFA3, TMPRSS12, LYZL6, DEFA5, MEP1A, COL20A1, CST11, SLITRK1, KRTAP26-1, OR56A1, TMEM174, GPR151, TSSK2, MYF5, DEFB127, ELOA2, PRAMEF1, ASIC5, MUC7, VPREB1, FUT9, TBXT, LYZL1, CDY2A, MMP26, GRM4, CYP4A22, OR2AT4, CETN1, C20orf173, GPR50, GPR139, NLRP8, PRLH, ABCG8, DUSP21, TFAP2D, POU4F3, FEZF2, TAS2R60, TPTE, KRTAP23-1, NEUROD4, PRSS37, SLC25A2, TBR1, UMOD, RFPL4B, OR2F1, RBMY1J, CTCFL, GRM5, SPATA21, SSTR4, CYP2A13, OR10A5, KRTAP9-2, OR51B6, SSX3, ESX1, DEFB106A, LGALS13, TEX55, SIGLECL1, ZP4, IL17F, HOXD12, KCNA10, OR2C1, IL36RN, SULT6B1, MTNR1B, TMEM225, OR1A1, TRIM43, DPRX, BSND, IL31, MT1B, GRM6, EGR4, ZNF679, KRTAP10-8, WFDC11, DGAT2L6, TBX10, MOGAT3, KCNK18, GALR3, IAPP, RNASE8, RBMY1E, CTRB1, WFDC9, GPR26, CEACAM7, F9, KRTAP13-2, OR8B8, LGALS14, RPTN, IFNA6, PLA2G4E, DUXA, TAAR5, CT45A2, CST4, SLC18A3, CST9, CNPY1, ADAD1, C10orf53, TMPRSS11B, OR10R2, KRTAP4-7, ACCSL, APOA4, KRTAP4-2, PRG3, CBLIF, IQCF1, ADAM30, FFAR1, OR3A1, DMRT1, TSGA13, OTX2, GSTA5, USP26, LUZP4, CT47A11, CNGB3, PNLIPRP1, H2BW1, HCRTR2, HTN3, MYBPC3, IFNA14, CER1, RDH8, PRY2, PRAMEF19, KCNG4, KRT78, SLC32A1, PASD1, FGF6, FNDC9, TAS2R7, GPR152, KRTAP10-4, RESP18, ANKRD60, GUCA2A, MAGEA11, KIF2B, G6PC1, OR10Z1, IL25, CCKAR, ALPI, XKR7, OR10H1, RBM46, SPO11, CYP4F8, OR1B1, OR51F2, CLCA1, KRT25, DRGX, CNTNAP5, IL36A, NLRP4, SERPINA12, IFNA10, LORICRIN, TAS2R8, HAO1, IRGC, KRT71, OR52M1, CBLL2, INSRR, SLCO1B1, PRDM14, OR10A2, ADAM2, OR2T1, ADH7, GCM2, PRSS55, SLC22A9, MRGPRX4, KRT35, TMPRSS11A, BHLHE23, SPRR4, AICDA, CST5, KRT76, FABP2, MAGEA10, STPG4, OR8U1, HDGFL1, FOXE3, ZNF804B, TYR, KRT36, SOHLH1, DAZL, MC5R, KCNB2, OR52K2, SERPINA9, SPACA5, TRPM1, OR1E1, OR2T5, GRK1, OR12D3, REG3A, RBMY1A1, FNDC7, USP17L2, VN1R5, AMELX, MS4A5, RTP1, MUCL3, CACNG2, CHAT, KRT2, CCL1, DTX2, TKTL2, GBP7, ZG16, OR52R1, LIN28A, OR10H3, TAAR1, PCARE, RFX6, OR2D3, FOXB2, CYP11B2, C20orf203, POTED, MMP20, CSTL1, DSG4, DEFB107A, NDST4, SEMG2, HTR3C, OR6V1, CRYGB, VN1R4, KRTAP15-1, FGF4, TSPAN16, POU5F2, LHFPL5, BPIFB6, LBX1, LRIT2, TRPV5, SOX14, SI, DEFB103B, TSSK1B, CDX4, BEND2, OR10A4, RHOXF2, PDYN, RBP3, H2BC1, REDIC1, OR4K17, IFNA21, KRTAP10-6, HSFY1, KHDC3L, DDI1, KASH5, OR5P2, GLRA2, CYP11B1, OR10S1, EVX1, SLC22A6, OR5V1, GARIN3, APOBEC1, ARGFX, OR2C3, MMD2, GPR32, IFNA7, CFHR5, NANOS2, DMRTC2, CSN2, CLEC2A, KRT82, MRGPRX1, ZNF648, FRG2, PROP1, NOBOX, OR5I1, OR1A2, CHRNB3, SAMD7, GJA10, GPX6, DEFB126, LHX3, RBMY1D, DCAF8L1, OR4C3, RD3, TRIML1, OR52A5, PRAMEF7, DAZ2, PRSS58, OR7A17, GKN2, TRIM51, POM121L12, CLEC6A, TPH2, KLK12, MAGEB3, TBPL2, GPR45, OR2T10, CST8, GPR148, OR10J1, STATH, TAS2R42, SPPL2C, RAX, DMP1, GALR1, PSKH2, HHLA1, KRTAP13-1, TCHHL1, HTR2C, ZIM3, RNASE12, FIGLA, IL13, PRAMEF4, PLA2G2E, KRTAP10-10, HTR6, TPD52L3, SPINK14, IZUMO2, OR1G1, KRT74, ZSWIM2, TAS2R41, ITIH6, NANOGNB, GLT6D1, CNBD1, GSX1, MRGPRX2, OR4D1, GOLGA6L2, KRTAP4-12, ZIC3, SIX6, GK2, ZNRF4, SLCO6A1, SLC6A7, TNR, OTOR, BPY2, OR5M10, TAS2R16, ART1, MAGEC3, GH2, GOT1L1, NYX, CST9L, TGM6, SAXO5, OTP, LHX5, TAS2R9, FOXR1, MAS1, IL38, PAX4, GFRA4, FOXN1, KCNK10, OR2W1, TRPC7, C8B, OR2T33, CELA2A, MC3R, PDCL2, HTR3D, F13B, GPRC6A, DUX4, KRTAP4-4, FRMD7, VN1R2, KCNV1, KRT38, GUCY2F, TAS2R1, GPR31, HTR3E, NKX2-2, GAGE1, GSC2, SERPINA7, FOXB1, CDCP2, KRTAP10-11, SP8, TAS2R46, IL26, GPX5, H1-8, OR4C11, LIPM, SLC22A24, NOTO, CT45A5, SLC39A12, MEPE, NPFFR1, RNASE11, KRTAP19-3, OR3A2, ALX3, INSL6, MAGEB1, CACNG5, OR52L1, RS1, PGK2, TAAR2, DDX4, TAS2R13, RBMXL2, RP1L1, TAS2R39, GPR52, MC2R, NPVF, PRDM7, IL22, PNLIP, OR10H2, OR5C1, NCR2, OPN1LW, USP29, KRT86, MAGEB4, GML, IFNA4, OR6S1, CSHL1, OR3A3, UTS2R, BARHL1, TMPRSS15, TBC1D21, KRT9, INSM2, NMS, OPN5, TMPRSS11F, PAX1, SLC6A5, TRIM40, CYP26C1, CLDN17, OR2T27, DSPP, OR2H1, KIR2DL1, IFNA5, C17orf78, UBQLN3, TSHB, PDX1, GSX2, GABRA6, TSPYL6, OR2T2, PDE6H, CCDC83, RPE65, HSFY2, OR2J2, IFNB1, IFIT1B, ATOH1, SCRT2, OR7G2, SLC7A13, GPR78, OR52I2, RXFP2, CSH1, OR8G5, OR5T1, S100A7A, MEP1B, KRTAP13-3, LALBA, MUC17, OR9Q2, NEUROD6, TRIM67, TRHR, SUN5, RND2, TAAR6, ACTL7A, TRIM49, FAM47B, XAGE5, VCX3A, BMP10, IFNK, TMEM132D, ASZ1, RBMY1F, CYP7A1, FUT5, FLG2, KRT75, FOXD4L4, HRG, OLIG3, TEX13A, RXFP3, ANKRD30A, ALPG, SLC22A12, LRRC10, OR52W1, KRTAP10-7, TAAR9, SLC2A2, SLC6A18, NEUROD2, GARIN6, TGIF2LX, GHSR, KLK9, OPALIN, OR10X1, OR11A1, KRT26, MAS1L, KRTAP3-2, GLRA1, BMP15, OR51D1, CATSPER4, OR6K6, KRTAP9-3, SLC17A6, HMX1, VRTN, VAX1, PRAMEF2, ADAM18, SPATA16, ATP4B, TGIF2LY, RP1
Column: 12864_2021_8129_MOESM1_ESM.xlsx-curated_BAGEL_nonEssential-hgnc_id

Genes (873): GOLGA6L2, CSN2, F13B, FAM47B, SLC10A2, ATP4B, OR2T12, OPN5, LORICRIN, RNASE12, GCM2, PRDM13, PRY2, HTR3C, HTR2C, OR5P3, CCDC172, CLEC6A, TAS2R8, ABCG8, CTCFL, OR10J1, ZAN, MMP21, OR52B2, SPATA21, POU4F2, DEFB103B, PRB1, BHLHE23, GPR119, CPXCR1, TAS2R7, ZNF648, TMPRSS11B, KIR3DL3, TKTL2, H2BW2, RHO, CCDC83, NOBOX, OR5AU1, CRYGB, OR51V1, CSTL1, VN1R4, TAS2R60, CST4, TEX55, OR8A1, MMP26, LGALS13, KRTAP23-1, REG3A, SLC17A2, FOXB1, KRT85, MBD3L1, RHOXF2, ATP6V1G3, OPALIN, CNGA2, KHDC3L, GRM4, KRTAP4-12, OR7G2, SPACA1, TEX44, KRTAP26-1, OR7D4, IL31, TEX13A, SLC6A5, CFHR2, HDGFL1, ARGFX, CYP2A13, TMEM174, MOGAT3, PAX4, SPACA7, GPR152, OR5P2, SSX3, DSPP, IL25, TSBP1, DEFA5, ADH7, CABP5, TAS2R1, SPEM1, TBL1Y, CBLIF, TRIM42, FOXE3, OR3A3, PNPLA5, IFNA7, OR5M1, OR4D10, RNF113B, S100G, SPACA5, PGLYRP2, BPY2, INSRR, SOHLH1, ZCCHC13, KRT38, GARIN6, MT1B, MEP1A, LHFPL5, PANX3, ADAD1, SLCO1B1, KRT9, OR10A5, RBM46, TSPO2, CATSPER4, HSFY2, PRSS58, C17orf78, IL17F, ALPG, OR10H2, ACTL7A, OR52L1, GSC2, OR2T10, OR52M1, NLRP9, H2BC1, FLG2, KRTAP10-12, DEFB107A, TBC1D21, KRTAP10-5, RP1L1, NANOGNB, H1-8, DRGX, GRM5, PNLIP, RAX, SLC6A18, GPRC6A, XAGE2, OR7A17, TPH2, MAGEB3, CABS1, GPR31, OR9Q2, IL36B, HSFY1, ACTRT1, TMEM132D, SOX14, TPTE, BEND2, SULT6B1, KRTAP10-11, PRLHR, PIWIL3, FOXB2, SI, KLK9, TRPC7, TMPRSS15, CNGB3, OR10H1, CT47A11, ADAM2, PAX1, CEACAM7, TMPRSS11A, OR2L3, RAX2, NR2E1, KRTAP13-2, CER1, IL13, MAGEA11, TSPY1, MBL2, OR2C1, HTR5A, TMEM207, EGR4, DGAT2L6, H4C7, OR1S2, PRAMEF4, MS4A13, POTEH, SEPTIN14, PSKH2, GAGE1, LYZL1, GARIN3, XAGE5, OR6A2, GPR52, GFRA4, PAGE3, ART1, TRPC5, RNASE9, INSL5, KCNK16, TCHHL1, SPRR4, FMR1NB, SLC2A2, GUCA2A, OR51F2, OR11A1, RPE65, TEX28, PDYN, RNASE11, GPR151, TRHR, GOT1L1, KRTAP11-1, SLITRK1, SLC34A1, MMD2, MS4A5, SAMD7, DRD3, TAS2R43, RD3, STPG4, STATH, TAAR9, OR52A1, FEZF1, RDH8, IL26, RXFP2, MAGEC3, PASD1, KRTAP13-4, IRGC, SERPINA9, IL21, UTS2R, GFRAL, RND2, IFNA2, NOX3, PRB4, SP8, NEUROD2, FGF4, CST9, FGF3, DAZ2, CABP2, PGLYRP3, ASZ1, OR2AK2, LYZL6, OR2T5, MEPE, TAS2R39, OR5T3, ZNF804B, KRTAP10-4, CBLL2, TAS2R41, OLIG3, SLC22A12, NYX, OR52E8, OR1N2, MC3R, GLRA1, SLC2A7, SLC22A24, REDIC1, TSPYL6, DMRTC2, SHCBP1L, SUN5, CYP11B1, DPRX, ZG16, ASB17, PBOV1, ADAM20, AWAT2, POU4F3, RBMY1D, HAO1, TAAR5, KRT2, POTED, TSSK2, TRIM48, AQP12A, HTR3E, IFNA14, RNASE10, OTOR, ADAM30, HCRTR2, ANKRD30A, DSG4, KRTAP10-2, SERPINB12, CT45A5, NCR2, GALNTL5, HRH3, GPX5, WFDC10A, RXFP3, OR51B6, CYP7A1, FIGLA, CDY2B, KRTAP9-3, NANOS2, GPR26, VRTN, IFIT1B, OR3A2, SHOX, ZIC3, TGIF2LY, MAGEB4, TRPM1, TXNDC8, RFPL3, SSTR4, C20orf203, CCT8L2, RBPJL, OR2G3, IL22, OR51T1, CYP26C1, TEDDM1, APOBEC1, OR1A1, OR13D1, OR10S1, LBX1, SAGE1, FGF6, OR52K2, IFNA6, MEP1B, FOXD4L3, CHAT, TAS1R2, OR5T2, SPINK14, GPR139, CCL1, KCNG4, KRT74, PDE6H, CDY1, MUC7, LIPM, OR5I1, OR2D3, SCN10A, PRSS38, MAS1L, OR6K6, GPR50, OR52A5, PLA2G4E, IL9, EVX1, NLRP4, ITIH6, LALBA, PROP1, TAAR8, PDX1, GDF2, IFNA16, CYP4F8, OR4C3, KRTAP10-6, DEFB129, TBXT, KRT73, USP26, CETN1, DDX4, SLC22A25, CTRB1, GHSR, OR2G2, KASH5, DGKK, CELA3A, CDY1B, CELA2A, ALX3, OR2T2, TRIM49, CNBD1, OR6S1, KRTAP19-3, KRT28, TBX10, KRTAP15-1, PDILT, ATOH1, SPATA16, F9, GSTA5, GBP7, GSX1, PNLIPRP1, G6PC1, NEUROD6, LRRC10, FEZF2, GSX2, OR7C2, TAS2R13, OR56B1, ISX, KIR2DL1, ALPI, OR10A4, POTEG, ENTHD1, HTR3D, RTP1, PDCL2, KRT71, CELA3B, PLA2G2E, POU5F2, KRTAP13-1, VAX1, OR8G5, SLC36A3, OR2J2, OR8U1, MBD3L2, KRTAP3-2, RBMY1E, FOXN1, UMOD, OTOP1, HTN3, SIGLECL1, TMPRSS12, SLC7A13, PPP3R2, TEX101, OR2T4, BPIFA1, CNTNAP5, LRIT2, RBMY1J, DAZ4, KRTAP4-4, WFDC11, SCRT2, OPN1LW, KRT37, IZUMO2, USP29, TFDP3, CT45A2, GUCY2F, OR3A1, H2AC1, SPPL2C, RTP2, INSM2, GALR3, C20orf173, GCG, OR14A16, FRG2, OR52I2, RFX6, NEUROD4, VCX3A, FAM47A, SEMG2, TAS2R42, HOXD12, GPR78, C10orf120, GALR1, IFNA17, OTX2, OR10R2, OR51D1, PRG3, BPIFC, IFNA8, OR10H3, DAZ3, OR10Z1, KRT33A, GRK1, ASIC5, ESX1, CACNG3, TRIM40, OR5V1, SDR9C7, OR4D9, DAZ1, IFNA4, MAS1, BMP15, SEC14L3, SSX5, OR4C11, SAXO5, USP17L2, GPR32, KRT36, PRAMEF1, RBMXL2, GJA8, OR1E2, SLC39A12, CHRNA6, OR52B6, GJA10, ACCSL, MC2R, GARIN4, TRIM60, CACNG5, KRT75, CDX4, LRIT1, MC5R, MTNR1B, CNPY1, OR10A2, VHLL, PRDM14, KRTAP4-2, VPREB1, GML, C8A, KRTAP1-1, TMIGD1, GABRA1, NPFFR1, PIWIL1, CYP2C19, TAS2R40, PNLIPRP2, SPO11, IQCF1, TAAR1, GHRH, PLA2G2F, ZP2, CCKAR, SLC25A2, ZSWIM2, CRNN, RETNLB, H2BW1, SIX6, KRT40, UBQLN3, MMP27, BPIFB6, CLEC2A, SLC32A1, C16orf78, TAAR6, OR2T33, CST5, OR5C1, RPTN, SERPINA12, ADAM18, IAPP, ZNRF4, RESP18, OR1D2, HTR6, OR8B8, TRIM43, CFHR5, PRSS55, TSPAN16, KRTAP4-11, TRIML1, HRG, BPIFA3, SLC17A6, DTX2, TFAP2D, DUX4, MAGEB18, KRTAP17-1, FOXR1, HHLA1, AIPL1, DEFB118, RNASE8, GABRA6, GLT6D1, ACTL9, KRT78, FSCB, RNASE13, FUT9, TGIF2LX, GPR148, SOX1, DDI1, DMRTB1, NPHS2, POM121L12, CACNG2, NPSR1, IL36A, SLC22A8, CLEC3A, COL20A1, DUXA, MAGEB1, OR2H1, VN1R5, TYR, BPIFB3, KRTAP9-4, CHRNB3, OR56A1, C1orf146, TRIM67, POU3F4, APOA4, NLRP5, TSSK1B, SLC13A1, ZIM3, SLC18A3, KRT82, FFAR1, XKR7, OTOP3, ANKRD60, FNDC9, KCNA10, PRLH, PRAMEF19, CST11, KRTAP13-3, KCNK18, CLRN1, OR6V1, RS1, MS4A10, OR2F1, LYZL2, PRAMEF2, TRPV5, OR5T1, MYF5, DMRT1, SLC25A31, CYP11B2, OR56A4, BANF2, OR5W2, CDY2A, FUT5, TPD52L3, OR5M10, KRT77, GLRA2, TAAR2, OC90, OR4D11, SERPINA7, CYP4A22, DAZL, OR2C3, BSND, NEUROG1, KRTAP10-9, RBMY1F, NKX2-2, DCAF8L1, CYLC2, DEFB123, MORC1, GPR45, DCAF4L2, DEFB104A, CSHL1, INS, FRMD7, IFNA10, CD200R1L, DMP1, GKN2, SLCO6A1, IFNA21, KRTAP10-7, VSX2, DEFB106A, AMELX, CDCP2, PRAMEF7, LIN28A, LHX3, DEFB127, KRT35, APOF, RFPL4B, PRSS37, NPVF, CSN3, KRT84, AICDA, TSHB, RBMY1B, RBMY1A1, KRT86, HOXB1, RBP3, GRM6, KRT76, OR1L6, IFNA5, OTP, LCN9, COX7B2, KRT25, IL38, FNDC7, AQP8, MAGEB10, AFM, TSGA13, IFNW1, OR2AT4, OR13C3, LHX5, CST9L, LCT, SLC6A7, TMEM225, PCARE, MYBPC3, WFDC9, OR2W1, IFNB1, TPRX1, OR2D2, PRSS33, MUCL3, BRDT, GPR101, MRGPRX4, MUC17, BARHL1, MFRP, OR52W1, PRDM9, LIM2, GK2, TBPL2, OR1G1, DEFB126, DUSP21, C8B, ZNF679, LGALS14, NDST4, NLRP8, KIF2B, TBR1, KCNK10, MSGN1, CSH1, S100A7A, ZP4, SLC22A9, CST8, ACTL7B, RNF17, PKD1L3, BMP10, C10orf53, KRT26, CLCA1, OR2T1, KRTAP9-2, SSX7, NOTO, TAS2R16, CRX, IL12B, MRGPRX1, OR1A2, TRIM51, IL3, TAS2R50, KLK12, FOXD4L4, OR4D1, VN1R2, OR4K17, LUZP4, PGK2, UROC1, RTL4, SLC22A13, KRTAP5-2, HMX1, HTR1A, INSL6, MAGEA10, IFNK, TAS2R9, GH2, CXorf66, NMS, MMP20, OR12D3, TREML4, SLC22A6, IL17A, KCNB2, OTUD6A, PRDM7, MRGPRD, B3GNT6, KRTAP4-7, AWAT1, RP1, IL36RN, MRGPRX2, OR2T27, TAS2R46, PTF1A, KRTAP10-8, FABP2, ANTXRL, TGM6, FAM47C, TNR, EFCAB3, OR1E1, DEFA6, ELOA2, KRTAP10-10, KCNV1, GPX6, SCGB1D1, CLDN17, TMPRSS11F, KRTAP10-1
Column: 12864_2021_8129_MOESM1_ESM.xlsx-curated_BAGEL_nonEssential-ensemble_id

Genes (524): H2AC4, POLR1C, RPL27A, XAB2, SART1, VPS72, PSMB7, H2BW2, POLR2J, MSL1, PSMA2, H3C12, RBM22, MCM3, POLR2G, PSME1, H2BC4, TRA2B, PSMD2, RPL24, RBMX, H2AB1, RPL7, ACIN1, NCBP1, CLOCK, POLR3G, PRPF4, POLD2, SRSF8, HDAC3, PSMC6, LSM4, H2BC11, JADE1, RPL11, H4C13, RPL23, H2AC25, SRSF2, NCOA2, MTA1, MCM7, RPL23A, WDR5, ENY2, PSMD12, CHERP, POLD3, RUVBL1, RPLP1, TRA2A, PSMB6, GATAD2B, H2BC6, H2BC26, USP22, SF3A1, RPL10, H2BC13, SNRPD3, H3C7, MSL2, MCM4, RPL27, H3C11, PSMB4, CRNKL1, BRPF3, RPL35A, FEN1, U2AF1, H4C6, TADA1, H2AC6, MBD3, UBA52, H3C1, RPS4Y1, PSMC1, PSMC4, DDX46, HSPA2, KDM1A, H2AJ, CDC5L, H3C15, PSMD7, RPL37A, LSM5, PSMD13, ACTL6A, KANSL3, DDX23, DHX8, RPS3A, H2BC18, PSMA5, H4C9, NCOR1, HSPA1A, RPS19, RPL4, TAF5L, POLR3B, PRPF38B, SF3B6, USP39, RPL7A, RPL26, MRPL13, SRSF4, SAP130, RPL18A, H1-2, HNRNPA1L2, PSMD8, DHX15, RPS10, POLR2D, PHF20, RBM8A, PSMB8, POLE4, RPL18, RPL39, PCNA, PPIL1, H4C16, PPIE, HDAC2, H1-1, RPL19, SF3A2, H2BC3, HSPA8, SNU13, RPL35, BRPF1, CHD4, MORF4L1, RPL5, RPSA, H2AC21, MCRS1, RPS11, SNRNP200, H4C4, WBP11, H4C7, ISY1, RPS6, PSMA4, RPL9, NCBP2, ARID4B, H2AC13, SNRPC, ING3, SAP18, CWC15, POLR3A, PSMC2, ZMAT2, RPS21, SEM1, POLR3H, ARID4A, RNASEH2A, H4C2, PSMA3, POLR3F, RPS26, TADA2A, H2BC10, H2AC16, H3C2, RPL12, PHF21A, CHD3, MACROH2A2, ATXN7, GPS2, H3C13, HCFC1, RFC1, H2AC17, H2BC12, RPS27, H1-8, RPL41, HAT1, PRPF40B, H2BC15, H2AC12, BRD1, KANSL2, ELP3, TBL1XR1, SUPT7L, H3C14, H2BC5, SNRPB2, PSMF1, H2AB3, KANSL1, RPS14, POLR2I, RPS23, RNASEH2C, TCERG1, POLR2B, REST, LSM2, PSMC3, HNRNPC, H2AC8, U2AF2, HNRNPA3, PSMD3, H4C1, POLA2, SNRNP40, PRIM2, PSME3, H3-7, H2AC11, RPLP0, PSMD11, H4C11, H2BC17, PSMC5, POLE2, SUPT20H, RPL15, THOC3, OGT, RPLP2, BRD8, RPS18, H2AZ1, RPA1, HMG20B, SF3B5, RCOR1, RPL36, MEAF6, LSM6, AQR, RPS15, CTNNBL1, POMP, PRPF19, H4C8, KAT5, RPA2, POLR1A, SRSF6, SNRPB, SSBP1, RPL17, RPL13A, PSME2, KAT6A, H1-10, RPL31, H2BC21, ALYREF, ATF2, DDX5, MTA2, SAP30L, PSMB11, MCM5, PAX3, POLR2C, KAT14, RPL34, POLR1D, H2BC8, H3-5, POLD4, PSMA1, SNRPD1, H2BC12L, RPL32, POLR2J3, DNA2, CCDC12, SAP30, RPL26L1, RPS15A, CREBBP, H1-4, SNRPG, H4C15, RPL3, SNRPD2, RPA4, RPS24, RPL29, EPC1, TAF10, ING4, NCOA1, HDAC10, MTA3, RPA3, RPS20, POLR2L, RNASEH2B, H2AC20, H2AC7, HNRNPM, PSMA6, H3C4, RPS17, H2BC7, H4C14, SF3B1, PLRG1, MCM6, POLR1E, SMNDC1, THOC2, SNRPE, POLR2K, H2AC1, KAT2A, TBL1X, RPL21, RPS28, MSL3, PRIM1, PRPF18, TAF9, POLR3C, MORF4L2, RPS16, PRPF8, RPL30, BCAS2, TAF12, SRSF7, H2AC19, H4C5, SRSF10, ELP1, LIG1, SNRPA, H2BC14, BUD31, RSL24D1, RFC4, SF3B2, PRPF38A, MCM2, PSMB2, KAT6B, SRSF5, PSME4, GATAD2A, RPL3L, TADA2B, SNRPA1, EFTUD2, H3C3, RUVBL2, POLA1, RPS5, RPS7, JADE2, PSMA7, H1-6, H4C3, PSMB9, KAT8, FAU, PHF5A, RBBP4, MRGBP, THOC1, POLR3D, MACROH2A1, RPL38, SF3A3, H1-5, ACTB, DHX38, PSMB3, H3C8, SLU7, H3-3B, HSPA1B, SGF29, TADA3, RPS2, H2AC18, H2AC14, RPS12, RBBP7, H2BC1, PRPF40A, RPL6, RPS27A, MAGOH, H3-4, RPL8, HSPA1L, PSMD4, H2AZ2, RPL28, KAT7, EP400, HNRNPA1, POLD1, IFNG, RPS27L, U2SURP, SF3B3, RPS3, PSMB10, SYF2, JADE3, ELP4, HDAC8, RPS13, H1-7, SNRPF, PSMD6, POLR2J2, H2AC15, H1-0, YEATS4, SRSF3, RBM17, MAGOHB, TAF6L, DDX39B, RPL22L1, SRSF9, DR1, RFC3, H1-3, TXNL4A, POLR2E, RPL36AL, POLE3, HDAC1, PQBP1, RPL10A, MBIP, EIF4A3, SNRNP70, NCOR2, RPS29, ZZZ3, DHX16, POLR2A, CDC40, HSPA6, SUPT3H, ELP2, ELP5, LSM7, RPL13, PCBP1, POLR2H, POLR1H, LSM3, PSMB5, RPS8, H2AX, PRPF31, RPL37, H3C10, SUDS3, RFC2, RFC5, RPL14, KAT2B, SNRNP27, DDX42, POLE, ATXN7L3, DMAP1, POLR3K, RPS25, RBM25, H3C6, PSMA8, RPL22, PRPF3, POLR2F, H3-3A, H4C12, SNW1, BRMS1, H2BW1, H2AB2, YEATS2, HNRNPU, POLR1B, RPS4X, PSMD1, EP300, H2BC9, RPL36A, LSM8, ELP6, POLR3GL, PUF60, RNASEH1, HNRNPK, PPIH, ING5, PRPF6, PSMD14, PSMB1, RPL10L, SF3B4, TRRAP, RPS9, SRSF1
Column: 12864_2021_8129_MOESM3_ESM.xlsx-PositiveControls-Gene
Caption: into any of the training sets curated in [19, 21] using data from MsigDB [**3**]  Additional File 3: Table S2. Positive and negative control genes and their membership to training sets and DepMap datasets

Paper: PMC8597285 (part 11 of 11)
